Paper: PMC7593088
Source: Rummagene, which extracts columns of genes from supplementary tables. Genes are given as human symbols even where the study used another organism, and not in the table's order.

Column: elife-53278-supp3.xlsx-Sheet1-Unnamed_1
Caption: between bulk and single-cell expression data. In addition, principal component analyses (PCA) (Figure 3A, **Supplementary file 3**)  RNA-Seq-based principal component analysis (PCA) for GATA6 LoF and R456G missense hiPSC-CMs during differentiation shows an enrichment for cardiac genes
Genes (20): APLP2 ATP2A2 CCN2 COL4A1 ENO1 FLNC FSTL1 HSP90AB1 HSPG2 ITGAV MACF1 MYH9 MYL7 PABPC1 PKM RPL3 RPL4 SPARC TPM1 VCAN

Column: elife-53278-supp3.xlsx-Sheet1-Unnamed_2
Genes (19): ACTB ACTC1 CCN2 COL1A1 COL1A2 COL3A1 COL4A1 EEF1A1 EEF2 FLNA FN1 FSTL1 GAPDH ITGAV MYH6 MYH7 MYL7 SPARC TTN

Column: elife-53278-supp3.xlsx-Sheet1-Unnamed_3
Genes (22): ACTG1 ATP2A2 CALD1 COL12A1 COL4A2 COL5A1 COL5A2 COL8A1 EMC10 FBN1 IGFBP5 ITGA1 MYBPC3 MYH9 NEBL PAM PAPPA PKM TNC TNNI1 TNNT2 VCAN

Column: elife-53278-supp3.xlsx-Sheet1-Unnamed_4
Genes (24): ACTB ACTC1 ACTG1 ATP2A2 COL3A1 DNMT3B EEF1A1 EEF2 EMC10 FASN FLNA FN1 HMGA1 HSP90AB1 LIN28A MYBPC3 MYH6 MYH7 MYL7 PABPC1 PAM RPL3 RPS2 TTN

Column: elife-53278-supp3.xlsx-Sheet1-Unnamed_5
Genes (24): COL1A2 GJA1 HNRNPA1 HSPB7 IGF2 KRT8 LDB3 NEBL PKM PODXL PRKDC PRTG PTPRF RACK1 RPL4 RPLP0 SCD SLC8A1 SRRM2 TKT TNNI1 TNNT2 TPM1 TRIM28

Column: elife-53278-supp3.xlsx-Sheet1-Unnamed_6
Genes (24): ACTB ACTC1 AHNAK COL2A1 COL3A1 DNMT3B EEF1A1 EEF2 FBN2 FLNA FLNC FN1 ITGAV KRT18 KRT8 MYH6 MYH7 MYL7 PRTG RELN RHOBTB3 SLC2A3 TPM1 VCAN

Column: elife-53278-supp3.xlsx-Sheet1-Unnamed_7
Genes (21): ACTA2 ACTG1 AGRN ANKRD1 APLP2 COL1A1 COL1A2 DOK4 FASN FBN1 HSP90B1 HSPG2 LAMA1 LAMC1 LIFR MYL4 MYL9 NEBL NES NID2 SPARC

Column: elife-53278-supp5.xlsx-Sheet1-Supplemental_Table_5_Differentially_expressed_genes_between_day_4_and_day_5_WT_cells
Caption: key cardiac developmental transcription factors, GATA4, SMYD1, KDR, and TBX5 (Figure 5—figure supplement 1, **Supplementary file 5**)  Differential Genes Expressed in WT iPSC-CMs between day 4 and day 5 of differentiation
Genes (2379): AATF ABCA4 ABCB11 ABCC1 ABCC12 ABCC6 ABCF1 ABCF2 ABCG1 ABCG2 ABHD15 ABHD16A ABHD4 ABHD5 ABR ABTB2 ABTB3 ACAA2 ACAT1 ACBD7 ACE ACOX2 ACSL1 ACSM3 ACSS3 ACTA1 ACTA2 ACTN2 ACTN3 ACVR1B ACVRL1 ADA ADAM11 ADAM12 ADAM28 ADAM33 ADAM8 ADAMTS10 ADAMTS13 ADAMTS15 ADAMTS18 ADAMTS2 ADAMTS20 ADAP2 ADCK2 ADCY2 ADCY5 ADCY7 ADCY8 ADCY9 ADCYAP1R1 ADD3 ADGRB2 ADGRD1 ADGRF3 ADGRF5 ADGRG1 ADGRG6 ADHFE1 ADI1 ADM ADRA1B AFF2 AFF3 AGER AGGF1 AGK AGL AGPAT1 AGPAT3 AGT AGXT AHCTF1 AHDC1 AHI1 AHNAK AHR AKT3 ALAS2 ALCAM ALDH1A2 ALDH1A3 ALDH1B1 ALDH5A1 ALDOA ALG13 ALOX5 ALPK2 ALPK3 ALPL AMBN AMBP AMER1 AMER3 AMHR2 AMIGO2 AMMECR1 AMN AMOT AMPH ANGPT2 ANGPTL4 ANK2 ANK3 ANKDD1B ANKH ANKMY1 ANKRD18A ANKRD30B ANKRD50 ANKRD55 ANKRD63 ANKS4B ANO6 ANOS1 ANPEP ANTXR2 ANXA2 ANXA3 ANXA9 AOX1 AP2A2 AP3B2 APBA1 APBA2 APBB1 APCDD1 APCDD1L APELA APEX2 APH1B APLN APLNR APOA1 APOA2 APOB APOBEC3B APOBEC3F APOM APPL1 APPL2 AQP7 ARHGAP11A ARHGAP11B ARHGAP18 ARHGAP20 ARHGAP23 ARHGAP27 ARHGAP28 ARHGAP31 ARHGAP40 ARHGAP42 ARHGAP5 ARHGAP6 ARHGEF10 ARHGEF10L ARHGEF15 ARHGEF19 ARHGEF26 ARHGEF28 ARHGEF37 ARHGEF6 ARL17A ARL17B ARRDC3 ARSG ARSI ARSL ARVCF ASPM ASRGL1 ASS1 ASTN1 ATAT1 ATCAY ATF6B ATG16L2 ATG9B ATL2 ATOH8 ATP10B ATP11B ATP13A4 ATP1A1 ATP1A2 ATP1A3 ATP2B1 ATP6V0E2 ATP6V1G2 ATP7B ATP8A1 ATP8B3 ATRIP ATRX ATXN3 ATXN7 AXIN2 AZU1 B3GALNT2 B3GALT4 B3GALT5 B3GAT2 B3GLCT B4GALT1 B4GALT4 B4GALT6 B4GALT7 BAALC BAG6 BAMBI BASP1 BBS9 BCAM BCAP31 BCAR3 BCAT1 BCHE BCL2L1 BCL6 BCL6B BCO1 BCR BDP1 BEND3 BFAR BGN BHLHE40 BICD1 BMERB1 BMF BMP2 BMP2K BMP5 BMPER BMPR1B BNC1 BOC BOK BOP1 BPNT1 BRCA2 BRD2 BRINP1 BRIP1 BRSK2 BTBD7 BTBD8 BTG2 BZW1 C10orf71 C12orf75 C13orf42 C14orf119 C16orf54 C18orf54 C1S C1orf115 C1orf116 C1orf210 C1orf216 C1orf50 C2orf72 C3 C3orf80 C4orf36 C6orf136 C6orf47 CA4 CAB39L CACNA1A CACNA1B CACNA1G CACNB3 CACNG7 CAD CADM1 CADM4 CALB1 CALB2 CALD1 CALM3 CAMK2D CAMK2N1 CAMKV CAMSAP3 CAPG CAPN1 CAPRIN2 CARMIL1 CAST CAVIN1 CAVIN3 CBLN1 CBR1 CBX6 CBX7 CCDC3 CCDC39 CCDC71L CCDC80 CCDC88A CCDC92 CCHCR1 CCM2L CCNB1IP1 CCND1 CCNG1 CD163 CD163L1 CD177 CD1D CD24 CD300E CD34 CD37 CD82 CD93 CD99 CDA CDC20B CDC42 CDC42EP2 CDC50B CDCA7 CDH11 CDH13 CDH2 CDH22 CDH23 CDH24 CDH3 CDH5 CDHR5 CDIP1 CDK5R1 CDK6 CDKN1A CDKN1C CDKN2C CEBPA CELF4 CELSR1 CELSR2 CENPO CENPT CEP170 CEP20 CER1 CERS6 CFAP221 CFC1 CFC1B CGN CHCHD10 CHD4 CHML CHMP1B CHN2 CHRD CHRM4 CHRNA3 CHRNB4 CHST11 CHST13 CHST14 CHST2 CHST3 CHST4 CHST8 CIMIP2B CIROP CKB CLCN4 CLDN19 CLDN3 CLDN4 CLDN7 CLGN CLIC1 CLIC6 CLIP1 CLMN CLMP CLN8 CLPTM1L CLSTN2 CLSTN3 CLTCL1 CLU CLXN CMTM7 CNGB1 CNKSR2 CNN1 CNNM2 CNOT3 CNTFR CNTN3 CNTNAP2 CNTNAP3 CNTNAP4 COBL COBLL1 COCH COG8 COL11A1 COL11A2 COL13A1 COL14A1 COL16A1 COL18A1 COL19A1 COL1A1 COL1A2 COL22A1 COL3A1 COL4A1 COL4A2 COL5A1 COL5A2 COL5A3 COL6A1 COL7A1 COMT CORO7 COTL1 COX15 CPED1 CPLX2 CPM CPN1 CPNE7 CPT1A CPT2 CPVL CRABP1 CRABP2 CRB3 CREBRF CREG1 CRHBP CRISPLD2 CRK CRLF1 CRYBG2 CRYL1 CRYM CSAD CSAG1 CSAG3 CSF3R CSMD2 CSNK2A3 CSNK2B CSRNP1 CSRP2 CST3 CTNNA3 CTSH CTSL CTSO CTTNBP2 CUBN CUX2 CWC25 CXCL12 CXCL14 CXCL16 CXCL5 CXXC5 CYB5D2 CYFIP2 CYGB CYP11A1 CYP1B1 CYP26A1 CYP26C1 CYP2D6 CYP2U1 CYP4A11 CYP4B1 CYP4X1 CYSLTR2 D2HGDH DAB1 DAB2 DACT1 DACT2 DAG1 DAXX DBNDD1 DCAF13 DCAF6 DCBLD1 DCLK1 DCP1A DCUN1D1 DDAH2 DDC DDIT4 DDIT4L DDR1 DDTL DDX24 DDX25 DDX39B DDX52 DECR2 DEGS1 DENND11 DENND1C DENND2A DENND2C DENND6A DEPDC5 DET1 DEXI DGAT2 DGKI DGKK DGKQ DHFR DHPS DHRS11 DHX16 DIABLO DIAPH2 DIO3 DIPK2A DIPK2B DIRAS1 DISC1 DISP1 DISP3 DIXDC1 DLG5 DLL3 DLL4 DMBT1 DMBX1 DNAH10 DNAH2 DNAJA3 DNAJB2 DNAJB4 DNAJC22 DNAJC28 DNAJC6 DNM1 DNMBP DNMT3B DOCK11 DOCK8 DOK4 DOK5 DOK6 DPEP1 DPEP3 DPP10 DPP4 DPPA4 DPY19L1 DPY19L2 DPYD DPYSL2 DPYSL3 DRAXIN DRD2 DSCC1 DSE DSEL DTD1 DTNB DTWD2 DTX2 DTX3L DTX4 DUSP14 DUSP5 DUSP9 DUT DXO DYNLT2 DYNLT3 DYRK3 DYSF E2F1 E2F5 EBF2 EBF3 ECE2 ECHDC2 EDIL3 EDNRA EDNRB EEF1A2 EEF1D EEFSEC EFEMP1 EFNA1 EFNB1 EFNB2 EGFL8 EGFLAM EGLN2 EHD1 EHD2 EHHADH EIF3C EIF3CL EIF4E EIF4EBP2 EIF5A2 ELAPOR1 ELF1 ELF4 ELFN1 ELMO1 ELN ELOVL1 ELOVL6 EME2 EMG1 EMILIN1 EMILIN3 EML5 EMP2 ENG ENO3 ENPP1 ENPP2 ENTREP1 ENTREP2 ENTREP3 EOGT EOMES EPAS1 EPB41L1 EPHA2 EPHB1 EPHB2 EPHB3 EPHB4 EPHB6 EPHX2 EPOP EPPK1 EPSTI1 ERBB3 ERG ERICH2 ERMARD ERRFI1 ESAM ESRP1 ESRRG ESYT1 ETNPPL ETS1 ETV1 ETV4 ETV5 ETV6 EVC EXOC3L1 EXOC6 EXPH5 EXT1 EZR F10 F11R F2 F2R F2RL2 F7 FABP5 FADS2 FAM107B FAM111A FAM120B FAM124A FAM135A FAM184A FAM20A FAM20C FAM43A FAM78A FAM89A FAN1 FAR1 FAR2 FARP1 FAT3 FAT4 FBN1 FBN2 FBXL16 FBXL18 FBXO2 FBXO32 FBXW8 FCGRT FERMT1 FGA FGB FGD6 FGF12 FGF17 FGF2 FGF3 FGF8 FGFBP3 FGFR1 FGFR2 FGFR4 FGG FILIP1 FILIP1L FKBP5 FKBPL FLG FLI1 FLNB FLNC FLOT1 FLRT2 FLRT3 FMO2 FMO4 FNDC4 FNIP2 FOLR1 FOSL1 FOSL2 FOXA1 FOXA2 FOXC1 FOXC2 FOXI2 FOXK1 FOXL1 FOXL2NB FOXO4 FRAS1 FRAT1 FRAT2 FREM2 FRK FRMD4A FRMD4B FRMD6 FRMPD2 FRMPD3 FRS2 FRY FRZB FSHR FST FTCD FURIN FXYD4 FXYD6 FYCO1 FZD2 FZD4 GABARAP GABBR1 GABBR2 GABRA5 GABRB3 GABRE GABRG2 GAL GAL3ST1 GAL3ST2 GALC GALNT10 GALNT6 GALNT9 GAMT GARRE1 GAS6 GAS7 GASK1A GATA2 GATA3 GATA4 GATA5 GATAD2B GBA1 GCK GCNT1 GCNT2 GCSH GDAP1L1 GDF6 GDPD5 GEN1 GFPT2 GFRA1 GFY GGCT GGCX GGNBP2 GGPS1 GGT1 GIMAP4 GIMAP8 GJA5 GJB1 GLB1L3 GLDC GLI3 GLIPR2 GLIS1 GLIS2 GLRX2 GLUD2 GLUL GLYATL1 GLYATL2 GLYCTK GMPR GNAL GNAO1 GNG11 GNG2 GNG4 GNG5 GNL1 GNL3L GNPNAT1 GOLGA6L9 GOLGA8A GOLGA8B GON7 GPAM GPANK1 GPC3 GPC4 GPD1 GPR153 GPR157 GPR160 GPR176 GPR20 GPR39 GPRC5C GPRIN1 GPRIN2 GPRIN3 GPSM2 GPSM3 GPX3 GRB14 GRB7 GREB1L GREM1 GRHL1 GRHL2 GRID1 GRID2 GRIK3 GRIN2B GRINA GRIP1 GRIP2 GRK5 GRM4 GSDMD GSTA2 GSTM3 GSTO2 GTPBP8 GUCY1A2 GULP1 GXYLT2 GYPC GYPE H1-10 H3-3A H6PD HABP2 HAGHL HAND2 HAS2 HAVCR1 HCN2 HCN3 HDAC9 HES4 HEY1 HGF HGSNAT HHEX HHIPL1 HHLA1 HIBADH HIBCH HID1 HINT2 HIVEP2 HMGA2 HMGCS2 HMOX1 HMOX2 HNF1A HNF1B HNF4A HNF4G HNMT HOXA1 HOXB1 HOXB4 HOXB5 HOXB6 HPD HPDL HPGD HPN HPX HRAS HS3ST3A1 HSD11B2 HSPA12A HSPA12B HSPA14 HSPA1A HSPA1B HSPA1L HSPA2 HSPB7 HSPG2 HTR7 HYCC1 HYDIN IBTK ID2 ID3 ID4 IDH2 IER3 IER5L IFFO1 IFFO2 IFI27 IFI27L1 IFITM1 IFNAR2 IFNGR2 IGF1 IGF2 IGFBP3 IGFBP5 IGFBP6 IGFBPL1 IGSF10 IGSF21 IL10RB IL17RD IL6ST IMPA1 INAFM2 INHBA INPP5F INSIG2 INSRR INTS3 IQANK1 IQGAP2 IQSEC3 IRF2 IRF6 IRX2 IRX3 IRX5 ISLR ISX ISYNA1 ITGA2B ITGA3 ITGA8 ITGA9 ITGAV ITGB4 ITIH5 ITLN1 ITM2A ITPK1 ITPR3 JADE1 JADE2 JAG1 JAKMIP1 JPH2 JPH4 JRK JTB JUN JUP KALRN KANK1 KANK4 KANSL1 KAT14 KAZALD1 KAZN KBTBD11 KCNA1 KCNA2 KCNA3 KCNA5 KCND2 KCNH6 KCNIP3 KCNJ12 KCNJ5 KCNK1 KCNK10 KCNK12 KCNMA1 KCNMB4 KCNQ1 KCNQ5 KCNT2 KCNV1 KCP KCTD1 KCTD11 KCTD12 KCTD9 KDM4A KDR KIAA0040 KIAA1217 KIAA1549L KIAA1671 KIF12 KIF13B KIF15 KIF21A KIF26B KIFAP3 KIFC1 KIFC3 KL KLF13 KLF2 KLF4 KLF6 KLHDC7A KLHL17 KLHL29 KLHL3 KLHL4 KLHL5 KLK6 KLK7 KLKB1 KNTC1 KPTN KRIT1 KRT19 KRT79 KTI12 L1CAM L3MBTL3 LAMA1 LAMA2 LAMB1 LAMC3 LANCL3 LAPTM5 LCK LCP1 LCP2 LDB2 LDHA LDHB LEF1 LEFTY2 LENG8 LENG9 LGALS3BP LGI1 LGI2 LHFPL6 LHX6 LIFR LIMD2 LIN28B LIN7A LINGO1 LIPA LIX1 LIX1L LLGL2 LMBRD1 LMNB1 LMNTD2 LMO2 LMO3 LNPK LOX LOXL1 LPAR4 LPAR5 LPAR6 LPCAT1 LPIN2 LRCH1 LRCH2 LRIG1 LRIG3 LRP10 LRP11 LRP1B LRP5 LRP8 LRRC1 LRRC15 LRRC2 LRRC3 LRRC32 LRRC37A2 LRRC37A3 LRRC55 LRRC61 LRRC75B LRRC8C LRRC8D LRRK2 LRRN2 LRRTM1 LSAMP LSM12 LSM14A LSS LTBP3 LTBP4 LUM LY6E LY6G5B LY6G5C LYN LYNX1 LYPD6B LYSET LZTR1 LZTS1 MACIR MAFA MAFB MAGEA12 MAGEA2 MAGEB17 MAGEB3 MAGED4 MAGED4B MAGEH1 MAGEL2 MAGI1 MAL2 MALT1 MAMDC2 MAN1A1 MANEA MANSC1 MAOA MAP1A MAP1B MAP2K6 MAP3K1 MAP3K10 MAP6 MAP7 MAPK12 MARF1 MARVELD2 MAT2A MATCAP1 MATCAP2 MATR3 MB MBD2 MBOAT1 MBOAT7 MBP MCC MCM10 MCTS2 MDC1 MECOM MED12 MEDAG MEF2C MEGF10 MEIOC MEIS1 MELTF MESP1 MESP2 MEST METRN METRNL MFAP3L MFAP4 MFSD2B MGAM MGAT4A MGAT5 MIB2 MICA MICALL2 MICB MID1IP1 MIF MIF4GD MIGA2 MIIP MIXL1 MLLT6 MMADHC MME MMP11 MMP17 MMP2 MMP25 MMRN1 MMRN2 MN1 MOAP1 MOK MORC4 MPC2 MPHOSPH9 MPIG6B MPP2 MPP7 MPV17L MRC1 MRM1 MROH6 MRPL45 MRPS18B MRS2 MSANTD2 MSH5 MSRB2 MTCL1 MTHFD1L MTHFD2 MTMR10 MTSS1 MTTP MTURN MUC16 MUC6 MVB12B MXI1 MXRA5 MXRA8 MYC MYCL MYH6 MYH7 MYH9 MYO18A MYO1C MYO3B MYO5B MYO9A MYOM3 MYOZ2 MZT2A N4BP2 NAA30 NAB1 NACA NANP NAP1L2 NAP1L3 NAP1L4 NAPEPLD NAT9 NATD1 NAV1 NAV2 NBEA NBEAL2 NBPF14 NBPF19 NBPF26 NCALD NCAM1 NCAN NCOA3 NDE1 NDN NDRG2 NDRG4 NDUFA3 NDUFA6 NEBL NEDD4L NEDD9 NEFM NEK2 NEK3 NELFE NELL2 NETO1 NEU1 NFASC NFATC1 NFATC2 NFE2L2 NFIC NFKBIL1 NGEF NHERF1 NHERF4 NID2 NIN NKAIN4 NKX2-1 NKX2-3 NKX2-8 NLGN4X NLRP2 NLRP7 NME8 NMNAT2 NMRAL1 NMRK1 NMRK2 NMU NOC3L NOD1 NOMO1 NOP2 NOS2 NOS3 NOSTRIN NOTCH1 NOTCH4 NOVA2 NPAP1 NPBWR1 NPC1L1 NPIPA1 NPIPB13 NPM3 NPNT NPR1 NR0B1 NR2F1 NR2F2 NRG1 NRG2 NRG3 NRM NRXN3 NSF NSMCE3 NT5DC3 NTN1 NTNG1 NTRK2 NTRK3 NTS NUP210 NUP35 NUP62CL NUSAP1 NWD2 NXPE3 NXPH2 OARD1 OCLN ODAD2 ODC1 OIT3 OLFM1 OLFML1 OLFML2A OLFML3 OMA1 ONECUT1 OPRL1 OR13A1 OR2H2 OR51B5 OR52A1 ORC6 OSBPL3 OSBPL5 OTOGL OTUB2 OVOL1 OVOL2 OXTR P2RY6 PABIR3 PACSIN1 PALD1 PALLD PAM16 PANK4 PAPPA PAPPA2 PARN PATJ PAX1 PAX7 PAX8 PBX2 PBX3 PCBD1 PCDH1 PCDH10 PCDH11X PCDH11Y PCDH17 PCDH18 PCDH19 PCDH8 PCDHA1 PCDHA6 PCDHB15 PCDHB3 PCDHGA11 PCDHGA2 PCDHGA3 PCDHGA4 PCDHGA6 PCDHGB2 PCDHGB3 PCDHGB5 PCDHGB7 PCDHGC3 PCED1B PCGF2 PCGF5 PCMTD2 PCNA PCSK6 PCSK9 PCTP PCYT2 PDE1C PDE3A PDE4C PDE4D PDGFRA PDGFRB PDK3 PDP1 PDXDC1 PDZD2 PDZD4 PDZRN3 PECAM1 PEG10 PELI1 PER3 PEX6 PFDN6 PFN2 PGAM1 PGAP4 PGF PGK1 PGPEP1 PHACTR2 PHC1 PHC2 PHF24 PHKA1 PHLDA1 PHLDB2 PHRF1 PIGV PIGW PIK3CD PIK3R1 PIM2 PINX1 PIP4K2B PITPNM1 PITX1 PITX2 PKD1 PKDCC PKIA PKNOX2 PLA2G12A PLA2G12B PLAAT3 PLAT PLAUR PLBD2 PLCB1 PLCD1 PLCE1 PLCG2 PLCL1 PLD1 PLD3 PLEKHA1 PLEKHA7 PLEKHG1 PLEKHG4B PLEKHH1 PLEKHM1 PLG PLLP PLPP3 PLPP6 PLSCR1 PLSCR4 PLVAP PLXDC2 PLXNA2 PLXNA4 PMAIP1 PMFBP1 PMM1 PNP PODXL POGLUT3 POLA2 POLR1B POLR2F POLR3G POPDC2 POTEC POU5F1 PPAT PPFIA2 PPFIBP2 PPIA PPL PPM1B PPM1H PPM1L PPP1R10 PPP1R11 PPP1R13B PPP1R16B PPP1R17 PPP1R18 PPP1R1B PPP1R2 PPP1R21 PPP1R3F PPP1R9A PPP2R3B PPP2R5D PPP3CA PPT2 PRAG1 PRC1 PRDM14 PRDM6 PRDM8 PRDX4 PREX2 PRH1 PRICKLE2 PRIMA1 PRKAB2 PRKCB PRKG1 PROCR PRODH2 PROS1 PRPF31 PRPF8 PRPS1 PRPS2 PRR15L PRR3 PRR36 PRR5L PRRC2A PRRG4 PRRT4 PRRX1 PRRX2 PRSS12 PRSS16 PRSS8 PSAPL1 PSAT1 PSD4 PSKH1 PSKH2 PSMB5 PSMD14 PSTPIP2 PTAR1 PTDSS2 PTGR3 PTH1R PTK2B PTN PTP4A1 PTP4A3 PTPN21 PTPN3 PTPN5 PTPRE PTPRG PTPRJ PTPRK PTPRS PUF60 PVR PXK PYCR3 PYURF QNG1 QSOX2 R3HDM2 RAB11FIP3 RAB11FIP4 RAB13 RAB15 RAB25 RAB26 RAB31 RAB37 RAB38 RAB3B RAB3IL1 RAB3IP RABAC1 RABGEF1 RAD17 RAD51 RADIL RAI2 RALGDS RALGPS1 RALYL RAMP2 RAP1A RAP1B RAP1GAP2 RAPGEF5 RAPGEFL1 RARG RARRES2 RASA3 RASD1 RASEF RASGRP1 RASIP1 RASL10B RASSF2 RASSF3 RASSF7 RBFA RBFOX2 RBM3 RBM4 RBM47 RBP1 RCAN3 RCBTB2 RCN1 RCN3 RCOR3 RCSD1 RDH10 RDH13 RECQL RECQL4 REEP1 REEP6 RELN REPS2 RET RETREG1 RFC3 RFFL RFX2 RFX6 RFX7 RGCC RGL2 RGPD5 RGS2 RGS3 RGS4 RHBDL3 RHBG RHOB RHOQ RIC8B RIN2 RING1 RIPK4 RIPOR1 RIPPLY1 RIPPLY3 RMND1 RNASE1 RNASEH2A RND3 RNF125 RNF128 RNF135 RNF175 RNF24 RNF39 RNF5 RNH1 RNPEPL1 ROBO2 ROBO3 ROGDI RORA RORB RPAP2 RPH3AL RPL12 RPL18A RPL21 RPL22 RPL23A RPL26 RPL26L1 RPL39 RPL7 RPL9 RPLP1 RPP14 RPS10 RPS12 RPS13 RPS17 RPS2 RPS25 RPS3A RPS4Y1 RPS6KA2 RPS9 RPSA RPSA2 RRAS RRM2B RRN3 RSPH14 RSPO1 RSPO2 RSU1 RTL5 RTL6 RTL9 RTN1 RTN4R RUBCNL RUNX1 RUNX1T1 RUNX3 RUSC2 RXRB RXRG RYR3 S100A10 S100A13 S100A14 S100A16 S1PR3 SACK1H SACS SALL3 SAMD3 SAMD4A SAMSN1 SBK2 SBNO2 SBSPON SCAMP3 SCAMP5 SCAND3 SCARF1 SCART1 SCGB1A1 SCGN SCN1B SCN4A SCN4B SCTR SCUBE1 SDCCAG8 SDHAF4 SDK2 SEC31B SELE SELP SEMA3A SEMA3E SEMA3F SEMA4A SEMA4D SEMA4F SEMA4G SEMA5A SEMA5B SEMA6D SEPHS1 SERF1B SERINC2 SERPINB9 SERPINE2 SERPINF1 SERPINF2 SERPINH1 SETD7 SEZ6L SEZ6L2 SFMBT2 SFRP1 SFRP2 SFRP5 SGCE SGK3 SH2B3 SH2D5 SH3BGRL2 SH3BP1 SH3BP5 SH3D19 SH3GL2 SH3GLB1 SH3PXD2A SH3RF1 SH3RF2 SH3TC1 SH3TC2 SH3YL1 SHB SHE SHISA5 SHISA6 SHISA9 SHPK SHROOM4 SIAH2 SIGLEC15 SINHCAF SIPA1L2 SIRAL2 SIX1 SIX3 SIX4 SKA1 SKIC2 SKIC3 SLAIN1 SLC12A7 SLC13A2 SLC13A3 SLC16A13 SLC16A2 SLC16A6 SLC16A9 SLC1A6 SLC22A17 SLC22A3 SLC22A5 SLC23A1 SLC23A2 SLC24A1 SLC24A2 SLC24A3 SLC25A12 SLC25A32 SLC26A2 SLC27A3 SLC27A6 SLC29A1 SLC29A3 SLC2A1 SLC2A11 SLC2A3 SLC2A6 SLC30A1 SLC30A8 SLC32A1 SLC33A1 SLC35D2 SLC35E2B SLC37A4 SLC38A10 SLC38A3 SLC39A1 SLC39A10 SLC39A4 SLC39A5 SLC39A7 SLC3A2 SLC40A1 SLC43A2 SLC44A1 SLC44A2 SLC44A3 SLC44A4 SLC44A5 SLC46A3 SLC48A1 SLC4A4 SLC4A8 SLC5A12 SLC5A6 SLC60A2 SLC67A1 SLC6A15 SLC6A16 SLC6A9 SLC7A1 SLC7A11 SLC7A5 SLC7A7 SLC7A8 SLC8A1 SLC9A7 SLC9A9 SLCO1A2 SLCO2A1 SLCO2B1 SLCO3A1 SLCO4C1 SLFN12 SLIT2 SLITRK5 SMAD1 SMAD7 SMAD9 SMAGP SMARCA2 SMARCB1 SMARCD3 SMARCE1 SMDT1 SMIM10L1 SMIM14 SMIM32 SMLR1 SMOX SMYD1 SNAI1 SNAI2 SNAP23 SNCAIP SNCB SNPH SNTB1 SNX14 SOAT2 SOCS2 SOCS4 SOCS7 SOD3 SOFU1 SORBS2 SOST SOWAHC SOX10 SOX11 SOX18 SOX2 SOX3 SOX7 SOX8 SPAG1 SPATC1L SPC25 SPICE1 SPIN3 SPINK5 SPINT2 SPMIP5 SPN SPOCK1 SPOCK3 SPON1 SPRING1 SPRY1 SPRY3 SPRY4 SPSB2 SPTB SPTLC3 SPTSSA SRCIN1 SRD5A3 SREBF1 SRGAP1 SRGAP3 SRSF1 SRSF8 SSBP3 SSC5D SSUH2 ST3GAL1 ST3GAL3 ST6GALNAC3 ST6GALNAC6 ST8SIA4 STAC STAC2 STARD10 STARD4 STARD8 STARD9 STAT5A STC2 STEAP1B STEAP2 STEEP1 STK10 STK39 STMN2 STMN3 STRIP2 STX1B STX2 STYXL1 SULF1 SUMF1 SUPT4H1 SUSD1 SUSD5 SVIP SYDE1 SYDE2 SYN2 SYN3 SYNDIG1 SYNGAP1 SYNGR2 SYNJ2 SYNM SYNPO SYNRG SYP SYT13 SYT4 SYT7 SYTL5 TAC3 TADA2A TAF10 TAF15 TAF4 TAF9 TAFA4 TAGLN TAGLN2 TAL1 TAMM41 TANC1 TAP2 TAPBP TAS2R14 TAS2R19 TAS2R20 TAS2R30 TAS2R31 TAX1BP3 TBC1D2 TBCE TBL1Y TBX1 TBX20 TBX3 TBX5 TBX6 TC2N TCEA3 TCF15 TCF19 TCF20 TCF21 TDRD7 TEAD4 TECRL TEDC2 TEK TENM1 TENM2 TENM4 TESC TET2 TFCP2L1 TFEB TFRC TGFB2 TGFBI TGM2 THBD THOC5 THSD1 THSD7B TIAM2 TIE1 TIGAR TIGD5 TIMM22 TJP1 TJP2 TJP3 TLCD2 TLCD4 TLE3 TLE5 TLL1 TLN1 TLN2 TLR4 TLR5 TM7SF2 TMBIM1 TMC4 TMC5 TMCC3 TMEM106C TMEM119 TMEM121B TMEM123 TMEM125 TMEM131L TMEM132B TMEM132C TMEM132E TMEM135 TMEM141 TMEM158 TMEM170B TMEM178B TMEM179 TMEM18 TMEM200A TMEM200B TMEM229B TMEM37 TMEM47 TMEM50B TMEM54 TMEM63A TMEM64 TMEM86A TMEM98 TMOD1 TMPRSS13 TMPRSS2 TMSB4X TMT1A TMTC1 TMTC2 TNFAIP2 TNFRSF11B TNFRSF19 TNFRSF8 TNFSF4 TNFSF9 TNNC1 TNNI1 TNNT2 TNR TNS2 TNS3 TNXB TOE1 TOM1L2 TOX3 TP53INP1 TPD52L1 TPM1 TPM3 TPPP3 TRA2A TRAF3IP2 TRAK2 TRANK1 TRAPPC12 TRAPPC6B TRAPPC9 TRDN TRIB2 TRIM22 TRIM25 TRIM26 TRIM27 TRIM38 TRIM39 TRIM45 TRIM6 TRIM69 TRMT2B TRO TRPM2 TRPM4 TRPM6 TSC22D3 TSEN34 TSHZ2 TSLIG3A TSPAN13 TSPAN14 TSPAN5 TSPAN7 TSPAN9 TSPEAR TTC3 TTLL3 TTR TTYH1 TUBA1A TUBA1B TUBB TUBB2A TUBB4A TUFT1 TULP4 TWIST1 TXNDC12 TXNRD3 TYMS UACA UBALD2 UBOX5 UBR7 UBTF UCK1 UGT3A1 UGT3A2 UHRF1 UNC13A UNC13B UNC45B UNC5B UNC5D UNCX UPK3A UQCRFS1 UQCRHL UST UTP14C VAMP8 VASH1 VASH2 VASN VAV2 VCAN VEPH1 VEZT VIL1 VIM VIPR2 VLDLR VPS33B VPS52 VRK1 VRTN VSIR VTN VWA5A VWA5B2 WASF3 WBP1L WDCP WDR17 WDR27 WDR35 WDR6 WDR77 WDR81 WDR83OS WDR86 WDR91 WDR93 WHR1 WIPI1 WLS WNK2 WNT2B WNT3 WNT3A WNT4 WNT5A WNT8A WNT9B WWC3 WWP1 XIRP1 XKR6 XKR7 XXYLT1 XYLB XYLT1 YPEL1 YPEL2 YTHDC1 YTHDF1 YWHAE ZAP70 ZBED3 ZBTB12 ZBTB16 ZBTB22 ZBTB7C ZBTB8A ZC3H12C ZC3H3 ZC3H6 ZDHHC14 ZDHHC20 ZDHHC22 ZEB1 ZER1 ZFHX3 ZFHX4 ZFP36L2 ZFPM2 ZGRF1 ZIC2 ZIC3 ZIC5 ZMAT1 ZMIZ1 ZNF100 ZNF101 ZNF219 ZNF251 ZNF280B ZNF280D ZNF319 ZNF320 ZNF329 ZNF362 ZNF470 ZNF488 ZNF502 ZNF503 ZNF519 ZNF521 ZNF552 ZNF558 ZNF577 ZNF587 ZNF594 ZNF597 ZNF623 ZNF626 ZNF649 ZNF680 ZNF69 ZNF692 ZNF707 ZNF714 ZNF721 ZNF736 ZNF740 ZNF761 ZNF763 ZNF764 ZNF765 ZNF768 ZNF839 ZNF85 ZNF883 ZNF90 ZNHIT3 ZNRF2
